Paper: PMC4008255
Source: Rummagene, which extracts columns of genes from supplementary tables. Genes are given as human symbols even where the study used another organism, and not in the table's order.

Column: 1746-1596-9-56.pdf-0-Gene
Genes (5): BDNF CNR1 FAAH GNB3 MTHFR

Column: 1746-1596-9-56.pdf-1-ADRB1
Genes (5): FAIM2 NPY2R PCSK1 SERPINE1 SH2B1
